Paper: PMC8350019
Gene lists read by software from the paper's tables and supplementary files (Rummagene). Names were converted to human gene symbols, whatever the organism studied; row order is not kept.

Column: mmc2.xlsx-DESeq2_Pten_vs_control_batch_LF-ENSG; mmc2.xlsx-DESeq2_Pten_vs_control_batch_LF-ensembl
Caption: Supplemental Table S1
Genes (1187): AAK1, ABCC3, ABCC4, ABHD5, ABITRAM, ABTB2, ACAD10, ACAP1, ACBD3, ACER3, ACOT13, ACSS1, ACTG2, ACTN1, ACYP1, ADAM12, ADAM23, ADAM33, ADAMTS4, ADAMTS5, ADAMTSL5, ADCK5, ADCY7, ADCY9, ADGRB2, ADGRL4, ADIPOR1, AFF4, AFMID, AFTPH, AGAP3, AGER, AGFG1, AIDA, AKAP8, AKR1C3, ALCAM, ALDH1B1, ALDH1L1, ALDH3B1, ALDH9A1, ALKBH3, ALYREF, AMPD2, AMPH, ANGEL1, ANGEL2, ANGPT1, ANK1, ANKLE2, ANKRA2, ANKRD13A, ANKRD13C, ANKRD24, ANKRD52, ANO10, ANO8, ANP32B, ANXA1, ANXA11, ANXA5, ANXA9, AOX1, AP1G1, AP1S1, AP2B1, AP2S1, AP4M1, APBB1IP, APCDD1L, APEH, APH1A, APLP1, ARHGAP18, ARHGAP19, ARHGAP21, ARHGAP27, ARHGAP42, ARID1B, ARL4C, ARL5A, ARMH1, ARMH4, ARSD, ARSI, ASB8, ASPHD1, ASTN2, ATAD3B, ATE1, ATF1, ATF2, ATG10, ATP10A, ATP11C, ATP13A3, ATP1B1, ATP2B4, ATP2C1, ATP6V1A, ATP6V1B2, ATP6V1D, ATP6V1G2, ATP8B1, ATRX, ATXN2, ATXN7L1, AVL9, B3GALNT1, B3GNT9, B4GALNT4, B4GALT4, BABAM2, BAG2, BAIAP3, BASP1, BAZ2A, BBS2, BCAT2, BDKRB1, BET1, BFSP1, BHMT2, BLOC1S5, BLOC1S6, BLTP2, BLZF1, BNC2, BORCS6, BTD, BTG2, BTRC, C11orf24, C11orf71, C12orf60, C12orf75, C19orf18, C2CD2, C3orf80, C5, C6orf120, CA12, CABCOCO1, CACHD1, CACNA1A, CACNA1C, CACNB3, CACNG6, CACNG7, CALD1, CALHM5, CAMLG, CAND1, CAND2, CAPG, CAPNS1, CAPRIN2, CARD16, CARD9, CARM1, CARS2, CASC3, CASK, CASP1, CASP4, CASTOR2, CBARP, CBLB, CBX1, CC2D2A, CCDC102B, CCDC125, CCDC136, CCDC180, CCDC68, CCDC71L, CCIN, CCNG1, CCNI, CCT8, CD22, CD248, CD46, CD72, CDADC1, CDC14B, CDC42EP3, CDH11, CDH5, CDK14, CDK2AP1, CDKN2B, CDR2L, CDS2, CEMIP2, CEND1, CENPT, CFAP44, CFAP68, CFAP69, CHIC1, CHMP3, CHN1, CHPF, CHST15, CLASP1, CLCC1, CLCF1, CLCN5, CLIC4, CLIP4, CLMP, CLN8, CLPP, CMC2, CNIH4, CNN1, CNNM4, CNOT3, CNOT6, CNPY4, CNTNAP1, COL16A1, COL27A1, COL5A1, COL5A3, COL7A1, COMMD1, COQ4, COQ5, CORO1A, CPNE2, CPS1, CPSF7, CPT1C, CPXM1, CRABP2, CREG1, CS, CSGALNACT2, CSPG4, CSRP1, CSRP2, CTAGE1, CTH, CTNNAL1, CTPS1, CTSC, CTU2, CWC25, CYB5R4, CYBC1, CYCS, CYTH2, DACT3, DAP3, DCLRE1A, DCTD, DCTN5, DCUN1D1, DDAH2, DDB1, DEGS1, DENND5B, DERL3, DES, DGCR2, DHX40, DIO2, DIRAS2, DISC1, DLG3, DMGDH, DNA2, DNAAF9, DNAJC10, DNAJC7, DNAL4, DNASE1, DNM1, DNMT1, DNMT3A, DNTTIP1, DNTTIP2, DOCK10, DOCK9, DOK5, DOP1B, DPF1, DPH6, DPP8, DPY19L1, DRAM1, DSP, DTNA, DUS3L, DYRK1B, DYRK2, EDEM1, EDEM2, EDIL3, EFCAB14, EFCAB7, EFHC1, EGFR, EGLN2, EHBP1L1, EHD3, EIF1AX, EIF2B4, EIF4A3, EIF4EBP2, ELFN1, ELL2, ELMO2, ELN, ELOVL4, EMC3, EMC9, EML3, EMP2, EMP3, ENC1, ENO2, ENOSF1, ENPEP, EPHB3, EPHB4, EPS8L2, ETF1, ETS1, EVA1A, EVI5, EXTL1, F2R, F2RL2, FABP3, FAIM2, FAM131A, FAM167B, FAM171A1, FAM171B, FAM174B, FAM20C, FAM216A, FAM222B, FAM32A, FAR1, FASTKD2, FBXL19, FBXO17, FBXO41, FBXO8, FBXW2, FBXW7, FCHSD1, FCRLB, FDXR, FERMT3, FES, FGF13, FGFR2, FKBP11, FLNB, FMNL2, FOXC2, FOXO1, FOXO3, FOXP1, FRAT1, FSD1, FSTL3, FTSJ1, FTSJ3, FZD7, G3BP2, GABPB2, GADD45GIP1, GALC, GALK1, GALNT2, GATB, GBE1, GBP1, GCK, GCLC, GDF11, GDI1, GDI2, GFRA1, GLI1, GLI2, GLO1, GLRB, GLUL, GLYATL2, GNA13, GNAQ, GNAZ, GNB1, GNG11, GNL3, GNPDA1, GOLGA4, GOLM1, GOLPH3L, GOPC, GPAT3, GPCPD1, GPN1, GPR108, GPR161, GPR162, GPR173, GPSM3, GPX3, GRAMD1B, GRK2, GRK6, GSTZ1, GTF3A, GTPBP4, GTPBP8, H1-10, H1-2, H2AC6, H3-3B, H3-5, HAP1, HECA, HERPUD2, HGH1, HIF1A, HIF1AN, HIP1, HIPK1, HIPK2, HIPK3, HLX, HMBOX1, HMGCL, HMGN4, HMOX1, HNRNPUL1, HOMER1, HOXA10, HOXB2, HPD, HPS1, HPS6, HRH1, HS6ST1, HSD17B8, HSD3B7, HSP90AA1, HSPA12A, HTATIP2, HYAL2, HYOU1, IAH1, ICMT, IDH3A, IER5L, IFT27, IGF2BP2, IGFBP4, IGFBP5, IGFN1, IKBKE, IL10RB, IL11, IL15RA, IL1RAP, IL4I1, IL6R, IL6ST, IL7R, ILF3, INAFM1, INPP4A, INPP5A, INPPL1, INSIG1, IPMK, IPO11, IQCN, IQGAP1, IQSEC1, IRAK1, ISLR2, ISOC2, ITGA3, ITGA7, ITPR3, ITSN1, JARID2, JOSD2, JPH2, KANK2, KAT2A, KCNC4, KCNH2, KCNIP3, KCTD17, KDELR3, KDM1A, KEAP1, KIAA0319L, KIAA0513, KIAA1755, KIF16B, KIF3B, KIF5A, KIRREL3, KLF16, KLF5, KLF7, KLHDC3, KLHDC8B, KLHL2, KLHL36, KLHL42, KLHL9, KPNA1, KPNA4, KRCC1, KRIT1, KTI12, KTN1, L3HYPDH, LAMA5, LAMP2, LAMTOR1, LAMTOR2, LAMTOR3, LARP1B, LBH, LDOC1, LENG9, LIPH, LMAN2, LMBR1L, LMNB2, LOX, LOXL1, LPCAT4, LPIN2, LRFN4, LRP10, LRP6, LRRC20, LSM14A, LSM7, LUZP1, LYPD6B, LYPLA2, LYRM1, LZTS1, MACF1, MAFB, MAFG, MAGI2, MAGT1, MAMSTR, MAOA, MAP2K1, MAP3K12, MAP3K5, MAP4K4, MAP4K5, MAP6, MAPK1, MAPK1IP1L, MAPK3, MAPK6, MAPRE1, MAPRE3, MARCHF8, MATCAP1, MBTPS1, MCAM, MCTP1, MCUB, MDGA1, MDM2, ME3, MECP2, MED15, MEF2D, MFSD2A, MFSD6, MICAL1, MICAL2, MICOS13, MIDN, MIF4GD, MIGA1, MISP3, MKS1, MLH1, MMGT1, MNMIP1, MOCS2, MOGS, MON1B, MPDZ, MPHOSPH6, MPP3, MPRIP, MR1, MRAS, MRGPRF, MRNIP, MRPL34, MRPS35, MRPS6, MRPS9, MRS2, MSH6, MSRB3, MSX1, MTCL1, MTMR1, MTMR14, MTMR6, MTPN, MUC1, MVB12A, MXD4, MYH7B, MYO10, MYO18A, NAA11, NABP1, NACAD, NALF1, NANP, NAPB, NAT10, NBPF3, NCSTN, NDC1, NDRG4, NDUFA5, NECTIN3, NEGR1, NEK7, NELFB, NHLRC4, NID1, NINJ1, NIPAL3, NKAP, NLGN2, NLRC5, NLRP1, NOL3, NOL6, NPAS3, NPM2, NPTN, NPTXR, NQO2, NR0B1, NRP2, NRXN2, NSMCE2, NT5DC2, NTM, NTPCR, NUAK1, NUCLEOLIN, NUDCD1, NUDT15, NUDT16L1, NUP155, NUP43, NUP88, NUTM2D, NYAP1, OAZ2, OGFRL1, OLFML3, OMA1, OPA3, ORAI2, ORMDL2, OSGIN1, OSGIN2, OSMR, OTOF, OXR1, P2RX4, P2RX6, P3H2, P4HA1, PAFAH1B2, PAFAH2, PAG1, PALM3, PAN2, PAN3, PANK3, PANX2, PAQR3, PAQR7, PARD3, PARVA, PBLD, PC, PCBP2, PDCD4, PDE10A, PDGFC, PDHX, PDLIM7, PDPK1, PDPR, PEX6, PGAM5, PGAP4, PGD, PGF, PGM3, PHACTR4, PHC2, PHETA2, PHF1, PHF10, PHKB, PHLDA2, PHLDB1, PIANP, PIAS2, PIAS3, PIGS, PIGW, PIP5KL1, PIR, PJA2, PKD1L2, PLAC8, PLCG1, PLD1, PLEKHA4, PLEKHA8, PLEKHG4, PLEKHG5, PLEKHM1, PLEKHN1, PLOD3, PLPP2, PLSCR4, PLXNA3, PLXNB3, PLXND1, PNRC2, POFUT3, POGLUT1, POGLUT2, POGLUT3, POLR1A, POLR3E, POLR3G, POLR3GL, POM121, POM121C, PPARA, PPL, PPM1A, PPM1F, PPP1CB, PPP1CC, PPP1R14B, PPP2R5B, PPRC1, PPT1, PRDM4, PRKAB2, PRKAR2A, PRKCZ, PRKDC, PRMT2IP, PRMT5, PRR5L, PRR7, PRRT1, PRRT2, PRXL2B, PSG4, PSMB5, PSMD9, PTBP3, PTEN, PTGDR, PTGER1, PTGR1, PTP4A2, PTPN14, PTPN21, PTPN9, PTPRN, PUDP, PUS1, PUS7, PUSL1, PXMP4, PXYLP1, PYGB, PYGO1, PYM1, QKI, RAB11FIP2, RAB14, RAB15, RAB23, RAB27A, RAB36, RAB39B, RAB3B, RAB8B, RAP1GAP, RAP2B, RAPGEF2, RARG, RASSF1, RASSF7, RBM15B, RBMS1, RBPMS2, RC3H2, RCAN3, RCC1, RCN1, RCN3, RDX, RECQL5, REEP2, REXO1, RGL1, RGS20, RGS4, RIN2, RIOX2, RIT1, RMC1, RMND5A, RMND5B, RND2, RNF103, RNF112, RNF141, RNF144B, RNF145, RNF20, RNF38, RNF44, RNPS1, ROBO1, ROCK2, RP2, RPGRIP1L, RPP40, RPS6KA4, RPS6KA6, RPS6KB2, RRAS2, RTF1, RTN4RL1, RUFY2, RUSC1, RUVBL2, RYK, SAMD9, SAP30, SAR1B, SARM1, SBNO1, SCAMP1, SCML1, SCN1B, SCN8A, SCUBE3, SDCBP, SEC14L1, SEC14L5, SEC22B, SEC24A, SEC24B, SEC63, SECISBP2, SELENOM, SEMA3A, SEMA4F, SENP2, SEPTIN2, SERHL2, SERPINB9, SESN2, SETD5, SETD7, SF3B3, SGMS2, SGPP1, SGTA, SH2D5, SH3GLB1, SH3PXD2A, SHC1, SHISA4, SHISA5, SHOC2, SHOX2, SIDT2, SIPA1, SIPA1L3, SLC12A9, SLC16A12, SLC17A5, SLC17A9, SLC22A17, SLC25A43, SLC25A6, SLC29A1, SLC2A11, SLC35B4, SLC35D1, SLC35E2B, SLC36A1, SLC37A2, SLC40A1, SLC41A1, SLC41A3, SLC48A1, SLC4A8, SLC7A11, SLC9A8, SLCO3A1, SLIRP, SMAD2, SMARCB1, SMIM10L1, SMIM19, SNAP23, SNAPC2, SNAPC4, SNPH, SNRNP27, SNX1, SNX27, SNX30, SOAT2, SOCS4, SOCS5, SP100, SPATA18, SPCS2, SPEG, SPHK1, SPOCD1, SPOPL, SPP1, SPPL2A, SPRYD4, SPTLC1, SPTLC2, SQSTM1, SRPK1, SRPK2, SRXN1, SS18, SSH3, ST3GAL2, ST6GALNAC5, STARD9, STAT4, STEAP3, STK39, STK40, STRIP1, STX16, STX2, STX3, STXBP1, SUCLG1, SUMF1, SUPT16H, SUPT3H, SURF2, SURF4, SV2A, SVIP, SYNC, SYNPO, SYT11, TACC2, TACSTD2, TAF5L, TAGLN, TAOK1, TATDN3, TBC1D2, TBC1D5, TBC1D8, TBCEL, TBXA2R, TBXAS1, TCEAL7, TCIRG1, TCN2, TEAD1, TENT5C, TEX2, TFDP2, TFPI, TGFB1, TGFB1I1, TGFB2, TGFBR1, TGFBR2, THAP12, THAP7, THBS2, THEMIS2, THG1L, THRA, THUMPD1, TIGD2, TIMP3, TIMP4, TK2, TLCD1, TLCD3A, TLN1, TM2D3, TMBIM6, TMEM116, TMEM119, TMEM131L, TMEM132B, TMEM179B, TMEM181, TMEM184B, TMEM200A, TMEM200B, TMEM201, TMEM220, TMEM250, TMEM38B, TMEM40, TMEM41A, TMEM50B, TMEM54, TMEM63A, TMEM9, TMOD2, TMX1, TNC, TNFAIP2, TNFAIP6, TNFRSF10B, TNFRSF10C, TNFRSF14, TNFRSF8, TNFSF13B, TNFSF18, TNRC6A, TNRC6C, TNS1, TOMM34, TOP1MT, TOR1A, TOR2A, TPCN1, TPK1, TPM1, TPM2, TPP1, TPPP3, TPRG1L, TRAF5, TRAPPC9, TRIM2, TRIM3, TRIM44, TRIM46, TRIM54, TRIM62, TRIO, TRIP10, TRMT6, TRNP1, TRPS1, TRPV4, TSC22D3, TSC22D4, TSHZ1, TSPAN8, TSR2, TTC39A, TTC7B, TUB, TUBB6, TULP3, TYSND1, U2AF2, UBALD1, UBE2G2, UBE2Q2, UBE4B, UBL7, UCK1, UCKL1, UGCG, UHMK1, UNC119B, UNC13D, UNKL, UPB1, URB2, USP1, USP12, USP15, USP30, USP31, USP35, USP38, USP39, USP40, UXS1, VARS1, VAV2, VEGFB, VGLL3, VIPAS39, VMA21, VPS11, VPS26C, VPS36, VPS4B, VPS8, VRK3, WASF2, WASHC2C, WBP2, WDFY3, WDR37, WDR43, WDR6, WNK1, WNT10B, WT1, WWP2, XIAP, XPO1, XPR1, XRCC1, XYLT1, XYLT2, YES1, YWHAH, ZBED5, ZBTB18, ZBTB5, ZC3H13, ZC3H6, ZDHHC20, ZDHHC4, ZFAND6, ZFP36L1, ZFP36L2, ZFR, ZFYVE9, ZHX3, ZMYND12, ZMYND8, ZNF274, ZNF28, ZNF302, ZNF385A, ZNF395, ZNF397, ZNF746, ZNF804A, ZNRF3, ZXDB, ZYX

Column: mmc2.xlsx-DESeq2_Pten_vs_control_batch_LF-gene_name
Caption: Supplemental Table S1
Genes (1189): AAK1, ABCC3, ABCC4, ABHD5, ABITRAM, ABTB2, ACAD10, ACAP1, ACBD3, ACER3, ACOT13, ACSS1, ACTG2, ACTL10, ACTN1, ACYP1, ADAM12, ADAM23, ADAM33, ADAMTS4, ADAMTS5, ADAMTSL5, ADCK5, ADCY7, ADCY9, ADGRB2, ADGRL4, ADIPOR1, AFF4, AFMID, AFTPH, AGAP3, AGER, AGFG1, AIDA, AKAP8, AKR1C3, ALCAM, ALDH1B1, ALDH1L1, ALDH3B1, ALDH9A1, ALKBH3, ALYREF, AMPD2, AMPH, ANGEL1, ANGEL2, ANGPT1, ANK1, ANKLE2, ANKRA2, ANKRD13A, ANKRD13C, ANKRD24, ANKRD52, ANO10, ANO8, ANP32B, ANXA1, ANXA11, ANXA5, ANXA9, AOX1, AP1G1, AP1S1, AP2B1, AP2S1, AP4M1, APBB1IP, APCDD1L, APEH, APH1A, APLP1, ARHGAP18, ARHGAP19, ARHGAP21, ARHGAP27, ARHGAP42, ARID1B, ARL4C, ARL5A, ARMH1, ARMH4, ARSD, ARSI, ASB8, ASPHD1, ASTN2, ATAD3B, ATE1, ATF1, ATF2, ATG10, ATP10A, ATP11C, ATP13A3, ATP1B1, ATP2B4, ATP2C1, ATP6V1A, ATP6V1B2, ATP6V1D, ATP6V1G2, ATP8B1, ATRX, ATXN2, ATXN7L1, AVL9, B3GALNT1, B3GNT9, B4GALNT4, B4GALT4, BABAM2, BAG2, BAIAP3, BASP1, BAZ2A, BBS2, BCAT2, BDKRB1, BET1, BFSP1, BHMT2, BLOC1S5, BLOC1S6, BLTP2, BLZF1, BNC2, BORCS6, BTD, BTG2, BTRC, C11orf24, C11orf71, C12orf60, C12orf75, C19orf18, C2CD2, C3orf80, C5, C6orf120, CA12, CABCOCO1, CACHD1, CACNA1A, CACNA1C, CACNB3, CACNG6, CACNG7, CALD1, CALHM5, CAMLG, CAND1, CAND2, CAPG, CAPNS1, CAPRIN2, CARD16, CARD9, CARM1, CARS2, CASC3, CASK, CASP1, CASP4, CASTOR2, CBARP, CBLB, CBX1, CC2D2A, CCDC102B, CCDC125, CCDC136, CCDC180, CCDC68, CCDC71L, CCIN, CCNG1, CCNI, CCT8, CD22, CD248, CD46, CD72, CDADC1, CDC14B, CDC42EP3, CDH11, CDH5, CDK14, CDK2AP1, CDKN2B, CDR2L, CDS2, CEMIP2, CEND1, CENPT, CFAP44, CFAP68, CFAP69, CHIC1, CHMP3, CHN1, CHPF, CHST15, CLASP1, CLCC1, CLCF1, CLCN5, CLIC4, CLIP4, CLMP, CLN8, CLPP, CMC2, CNIH4, CNN1, CNNM4, CNOT3, CNOT6, CNPY4, CNTNAP1, COL16A1, COL27A1, COL5A1, COL5A3, COL7A1, COMMD1, COQ4, COQ5, CORO1A, CPNE2, CPS1, CPSF7, CPT1C, CPXM1, CRABP2, CREG1, CS, CSGALNACT2, CSPG4, CSRP1, CSRP2, CTAGE1, CTH, CTNNAL1, CTPS1, CTSC, CTU2, CWC25, CYB5R4, CYBC1, CYCS, CYTH2, DACT3, DAP3, DCLRE1A, DCTD, DCTN5, DCUN1D1, DDAH2, DDB1, DEGS1, DENND5B, DERL3, DES, DGCR2, DHX40, DIO2, DIRAS2, DISC1, DLG3, DMGDH, DNA2, DNAAF9, DNAJC10, DNAJC7, DNAL4, DNASE1, DNM1, DNMT1, DNMT3A, DNTTIP1, DNTTIP2, DOCK10, DOCK9, DOK5, DOP1B, DPF1, DPH6, DPP8, DPY19L1, DRAM1, DSP, DTNA, DUS3L, DYRK1B, DYRK2, EDEM1, EDEM2, EDIL3, EFCAB14, EFCAB7, EFHC1, EGFR, EGLN2, EHBP1L1, EHD3, EIF1AX, EIF2B4, EIF4A3, EIF4EBP2, ELFN1, ELL2, ELMO2, ELN, ELOVL4, EMC3, EMC9, EML3, EMP2, EMP3, ENC1, ENO2, ENOSF1, ENPEP, EPHB3, EPHB4, EPS8L2, ETF1, ETS1, EVA1A, EVI5, EXTL1, F2R, F2RL2, FABP3, FAIM2, FAM131A, FAM167B, FAM171A1, FAM171B, FAM174B, FAM20C, FAM216A, FAM222B, FAM32A, FAR1, FASTKD2, FBXL19, FBXO17, FBXO41, FBXO8, FBXW2, FBXW7, FCHSD1, FCRLB, FDXR, FERMT3, FES, FGF13, FGFR2, FKBP11, FLNB, FMNL2, FOXC2, FOXO1, FOXO3, FOXP1, FRAT1, FSD1, FSTL3, FTSJ1, FTSJ3, FZD7, G3BP2, GABPB2, GADD45GIP1, GALC, GALK1, GALNT2, GATB, GBE1, GBP1, GCK, GCLC, GDF11, GDI1, GDI2, GFRA1, GLI1, GLI2, GLO1, GLRB, GLUL, GLYATL2, GNA13, GNAQ, GNAZ, GNB1, GNG11, GNL3, GNPDA1, GOLGA4, GOLM1, GOLPH3L, GOPC, GPAT3, GPCPD1, GPN1, GPR108, GPR161, GPR162, GPR173, GPSM3, GPX3, GRAMD1B, GRK2, GRK6, GSTZ1, GTF3A, GTPBP4, GTPBP8, H1-10, H1-2, H2AC6, H3-3B, H3-5, HAP1, HECA, HERPUD2, HGH1, HIF1A, HIF1AN, HIP1, HIPK1, HIPK2, HIPK3, HLX, HMBOX1, HMGCL, HMGN4, HMOX1, HNRNPUL1, HOMER1, HOXA10, HOXB2, HPD, HPS1, HPS6, HRH1, HS6ST1, HSD17B8, HSD3B7, HSP90AA1, HSPA12A, HTATIP2, HYAL2, HYOU1, IAH1, ICMT, IDH3A, IER5L, IFT27, IGF2BP2, IGFBP4, IGFBP5, IGFN1, IKBKE, IL10RB, IL11, IL15RA, IL1RAP, IL4I1, IL6R, IL6ST, IL7R, ILF3, INAFM1, INPP4A, INPP5A, INPPL1, INSIG1, IPMK, IPO11, IQCN, IQGAP1, IQSEC1, IRAK1, ISLR2, ISOC2, ITGA3, ITGA7, ITPR3, ITSN1, JARID2, JOSD2, JPH2, KANK2, KAT2A, KCNC4, KCNH2, KCNIP3, KCTD17, KDELR3, KDM1A, KEAP1, KIAA0319L, KIAA0513, KIAA1755, KIF16B, KIF3B, KIF5A, KIRREL3, KLF16, KLF5, KLF7, KLHDC3, KLHDC8B, KLHL2, KLHL36, KLHL42, KLHL9, KPNA1, KPNA4, KRCC1, KRIT1, KTI12, KTN1, L3HYPDH, LAMA5, LAMP2, LAMTOR1, LAMTOR2, LAMTOR3, LARP1B, LBH, LDOC1, LENG9, LIPH, LMAN2, LMBR1L, LMNB2, LOX, LOXL1, LPCAT4, LPIN2, LRFN4, LRP10, LRP6, LRRC20, LSM14A, LSM7, LUZP1, LYPD6B, LYPLA2, LYRM1, LZTS1, MACF1, MAFB, MAFG, MAGI2, MAGT1, MAMSTR, MAOA, MAP2K1, MAP3K12, MAP3K5, MAP4K4, MAP4K5, MAP6, MAPK1, MAPK1IP1L, MAPK3, MAPK6, MAPRE1, MAPRE3, MARCHF8, MATCAP1, MBTPS1, MCAM, MCTP1, MCUB, MDGA1, MDM2, ME3, MECP2, MED15, MEF2D, MFSD2A, MFSD6, MICAL1, MICAL2, MICOS13, MIDN, MIF4GD, MIGA1, MISP3, MKS1, MLH1, MMGT1, MNMIP1, MOCS2, MOGS, MON1B, MPDZ, MPHOSPH6, MPP3, MPRIP, MR1, MRAS, MRGPRF, MRNIP, MRPL34, MRPS35, MRPS6, MRPS9, MRS2, MSH6, MSRB3, MSX1, MTCL1, MTMR1, MTMR14, MTMR6, MTPN, MUC1, MVB12A, MXD4, MYH7B, MYO10, MYO18A, NAA11, NABP1, NACAD, NALF1, NANP, NAPB, NAT10, NBPF3, NCSTN, NDC1, NDRG4, NDUFA5, NECTIN3, NEGR1, NEK7, NELFB, NHLRC4, NID1, NINJ1, NIPAL3, NKAP, NLGN2, NLRC5, NLRP1, NOL3, NOL6, NPAS3, NPM2, NPTN, NPTXR, NQO2, NR0B1, NRP2, NRXN2, NSMCE2, NT5DC2, NTM, NTPCR, NUAK1, NUCLEOLIN, NUDCD1, NUDT15, NUDT16L1, NUP155, NUP43, NUP88, NUTM2D, NYAP1, OAZ2, OGFRL1, OLFML3, OMA1, OPA3, ORAI2, ORMDL2, OSGIN1, OSGIN2, OSMR, OTOF, OXR1, P2RX4, P2RX6, P3H2, P4HA1, PAFAH1B2, PAFAH2, PAG1, PALM3, PAN2, PAN3, PANK3, PANX2, PAQR3, PAQR7, PARD3, PARVA, PBLD, PC, PCBP2, PDCD4, PDE10A, PDGFC, PDHX, PDLIM7, PDPK1, PDPR, PEX6, PGAM5, PGAP4, PGD, PGF, PGM3, PHACTR4, PHC2, PHETA2, PHF1, PHF10, PHKB, PHLDA2, PHLDB1, PIANP, PIAS2, PIAS3, PIGS, PIGW, PIP5KL1, PIR, PJA2, PKD1L2, PLAC8, PLCG1, PLD1, PLEKHA4, PLEKHA8, PLEKHG4, PLEKHG5, PLEKHM1, PLEKHN1, PLOD3, PLPP2, PLSCR4, PLXNA3, PLXNB3, PLXND1, PNRC2, POFUT3, POGLUT1, POGLUT2, POGLUT3, POLR1A, POLR3E, POLR3G, POLR3GL, POM121, POM121C, PPARA, PPL, PPM1A, PPM1F, PPP1CB, PPP1CC, PPP1R14B, PPP2R5B, PPRC1, PPT1, PRDM4, PRKAB2, PRKAR2A, PRKCZ, PRKDC, PRMT2IP, PRMT5, PRR5L, PRR7, PRRC2B, PRRT1, PRRT2, PRXL2B, PSG4, PSMB5, PSMD9, PTBP3, PTEN, PTGDR, PTGER1, PTGR1, PTP4A2, PTPN14, PTPN21, PTPN9, PTPRN, PUDP, PUS1, PUS7, PUSL1, PXMP4, PXYLP1, PYGB, PYGO1, PYM1, QKI, RAB11FIP2, RAB14, RAB15, RAB23, RAB27A, RAB36, RAB39B, RAB3B, RAB8B, RAP1GAP, RAP2B, RAPGEF2, RARG, RASSF1, RASSF7, RBM15B, RBMS1, RBPMS2, RC3H2, RCAN3, RCC1, RCN1, RCN3, RDX, RECQL5, REEP2, REXO1, RGL1, RGS20, RGS4, RIN2, RIOX2, RIT1, RMC1, RMND5A, RMND5B, RND2, RNF103, RNF112, RNF141, RNF144B, RNF145, RNF20, RNF38, RNF44, RNPS1, ROBO1, ROCK2, RP2, RPGRIP1L, RPP40, RPS6KA4, RPS6KA6, RPS6KB2, RRAS2, RTF1, RTN4RL1, RUFY2, RUSC1, RUVBL2, RYK, SAMD9, SAP30, SAR1B, SARM1, SBNO1, SCAMP1, SCML1, SCN1B, SCN8A, SCUBE3, SDCBP, SEC14L1, SEC14L5, SEC22B, SEC24A, SEC24B, SEC63, SECISBP2, SELENOM, SEMA3A, SEMA4F, SENP2, SEPTIN2, SERHL2, SERPINB9, SESN2, SETD5, SETD7, SF3B3, SGMS2, SGPP1, SGTA, SH2D5, SH3GLB1, SH3PXD2A, SHC1, SHISA4, SHISA5, SHOC2, SHOX2, SIDT2, SIPA1, SIPA1L3, SLC12A9, SLC16A12, SLC17A5, SLC17A9, SLC22A17, SLC25A43, SLC25A6, SLC29A1, SLC2A11, SLC35B4, SLC35D1, SLC35E2B, SLC36A1, SLC37A2, SLC40A1, SLC41A1, SLC41A3, SLC48A1, SLC4A8, SLC7A11, SLC9A8, SLCO3A1, SLIRP, SMAD2, SMARCB1, SMIM10L1, SMIM19, SNAP23, SNAPC2, SNAPC4, SNPH, SNRNP27, SNX1, SNX27, SNX30, SOAT2, SOCS4, SOCS5, SP100, SPATA18, SPCS2, SPEG, SPHK1, SPOCD1, SPOPL, SPP1, SPPL2A, SPRYD4, SPTLC1, SPTLC2, SQSTM1, SRPK1, SRPK2, SRXN1, SS18, SSH3, ST3GAL2, ST6GALNAC5, STARD9, STAT4, STEAP3, STK39, STK40, STRIP1, STX16, STX2, STX3, STXBP1, SUCLG1, SUMF1, SUPT16H, SUPT3H, SURF2, SURF4, SV2A, SVIP, SYNC, SYNPO, SYT11, TACC2, TACSTD2, TAF5L, TAGLN, TAOK1, TATDN3, TBC1D2, TBC1D5, TBC1D8, TBCEL, TBXA2R, TBXAS1, TCEAL7, TCIRG1, TCN2, TEAD1, TENT5C, TEX2, TFDP2, TFPI, TGFB1, TGFB1I1, TGFB2, TGFBR1, TGFBR2, THAP12, THAP7, THBS2, THEMIS2, THG1L, THRA, THUMPD1, TIGD2, TIMP3, TIMP4, TK2, TLCD1, TLCD3A, TLN1, TM2D3, TMBIM6, TMEM116, TMEM119, TMEM131L, TMEM132B, TMEM179B, TMEM181, TMEM184B, TMEM200A, TMEM200B, TMEM201, TMEM220, TMEM250, TMEM38B, TMEM40, TMEM41A, TMEM50B, TMEM54, TMEM63A, TMEM9, TMOD2, TMX1, TNC, TNFAIP2, TNFAIP6, TNFRSF10B, TNFRSF10C, TNFRSF14, TNFRSF8, TNFSF13B, TNFSF18, TNRC6A, TNRC6C, TNS1, TOMM34, TOP1MT, TOR1A, TOR2A, TPCN1, TPK1, TPM1, TPM2, TPP1, TPPP3, TPRG1L, TRAF5, TRAPPC9, TRIM2, TRIM3, TRIM44, TRIM46, TRIM54, TRIM62, TRIO, TRIP10, TRMT6, TRNP1, TRPS1, TRPV4, TSC22D3, TSC22D4, TSHZ1, TSPAN8, TSR2, TTC39A, TTC7B, TUB, TUBB6, TULP3, TYSND1, U2AF2, UBALD1, UBE2G2, UBE2Q2, UBE4B, UBL7, UCK1, UCKL1, UGCG, UHMK1, UNC119B, UNC13D, UNKL, UPB1, URB2, USP1, USP12, USP15, USP30, USP31, USP35, USP38, USP39, USP40, UXS1, VARS1, VAV2, VEGFB, VGLL3, VIPAS39, VMA21, VPS11, VPS26C, VPS36, VPS4B, VPS8, VRK3, WASF2, WASHC2C, WBP2, WDFY3, WDR37, WDR43, WDR6, WNK1, WNT10B, WT1, WWP2, XIAP, XPO1, XPR1, XRCC1, XYLT1, XYLT2, YES1, YWHAH, ZBED5, ZBTB18, ZBTB5, ZC3H13, ZC3H6, ZDHHC20, ZDHHC4, ZFAND6, ZFP36L1, ZFP36L2, ZFR, ZFYVE9, ZHX3, ZMYND12, ZMYND8, ZNF274, ZNF28, ZNF302, ZNF385A, ZNF395, ZNF397, ZNF746, ZNF804A, ZNRF3, ZXDB, ZYX

Column: mmc4.xlsx-SupplementaryTableS3-ELN
Caption: Supplemental Table S3
Genes (35): ABTB2, ADCY7, ALDH1L1, ALDH3B1, APBB1IP, ARHGAP42, ATP10A, ATP1B1, CD248, CSRP2, DRAM1, ENPEP, FAM171A1, FOXO1, FSTL3, HPD, LOX, LOXL1, MAP3K5, MR1, MYO10, NRP2, NUAK1, PEX6, PLSCR4, PPL, PPT1, RNF144B, SLC4A8, STXBP1, TBC1D8, TCN2, THBS2, TNFAIP6, WDR6

Column: mmc3.xlsx-DESeq2_Pten_vs_control_batch_LF-ensembl
Caption: Supplemental Table S2
Genes (141): ACTG2, ADAMTS4, ADGRL4, ALCAM, ALDH1B1, ALDH1L1, AMPH, ANO10, ARL4C, ARSI, ATP11C, ATP6V1G2, BASP1, BLTP2, C19orf18, CABCOCO1, CACNG7, CASP1, CCDC102B, CD22, CDH5, CDK14, CEND1, CHPF, CLIC4, CRABP2, CYB5R4, DES, DIRAS2, DNM1, DNMT1, DOK5, DSP, DTNA, EDIL3, ELFN1, ELN, EMC9, EMP2, FABP3, FAIM2, FAM171B, FGF13, FGFR2, FSD1, GALC, GCK, GDF11, GLI1, GLRB, GLYATL2, GOLGA4, H2AC6, HAP1, HIPK3, HOMER1, HS6ST1, ICMT, IGFN1, IL6ST, IL7R, IPO11, IQSEC1, KCNIP3, KIF5A, LBH, LIPH, LOX, LSM14A, MCTP1, MTPN, NEGR1, NEK7, NID1, NPAS3, NR0B1, NRXN2, NT5DC2, NTM, NUDT15, OSGIN2, OTOF, PAG1, PANK3, PIANP, PKD1L2, PLSCR4, POGLUT3, POLR3E, PPP1R14B, PRR7, PTEN, PTGDR, PXYLP1, RAB15, RAB39B, RBPMS2, REEP2, RNF112, RNF144B, RTN4RL1, SAR1B, SCAMP1, SCN1B, SCUBE3, SEC24B, SEMA3A, SGTA, SH3PXD2A, SHOX2, SLC37A2, SLC40A1, SLC41A1, SMIM10L1, SOCS4, SPOPL, ST6GALNAC5, STEAP3, TACSTD2, TGFBR1, THG1L, TLN1, TMEM184B, TMEM40, TNC, TNFRSF10C, TNFSF13B, TNFSF18, TOP1MT, TPPP3, TRIM54, TRPV4, TTC39A, UNC13D, UPB1, USP15, WNT10B, YWHAH, ZDHHC20, ZMYND12, ZNF385A

Column: mmc3.xlsx-DESeq2_Pten_vs_control_batch_LF-gene_name
Caption: Supplemental Table S2
Genes (142): ACTG2, ACTL10, ADAMTS4, ADGRL4, ALCAM, ALDH1B1, ALDH1L1, AMPH, ANO10, ARL4C, ARSI, ATP11C, ATP6V1G2, BASP1, BLTP2, C19orf18, CABCOCO1, CACNG7, CASP1, CCDC102B, CD22, CDH5, CDK14, CEND1, CHPF, CLIC4, CRABP2, CYB5R4, DES, DIRAS2, DNM1, DNMT1, DOK5, DSP, DTNA, EDIL3, ELFN1, ELN, EMC9, EMP2, FABP3, FAIM2, FAM171B, FGF13, FGFR2, FSD1, GALC, GCK, GDF11, GLI1, GLRB, GLYATL2, GOLGA4, H2AC6, HAP1, HIPK3, HOMER1, HS6ST1, ICMT, IGFN1, IL6ST, IL7R, IPO11, IQSEC1, KCNIP3, KIF5A, LBH, LIPH, LOX, LSM14A, MCTP1, MTPN, NEGR1, NEK7, NID1, NPAS3, NR0B1, NRXN2, NT5DC2, NTM, NUDT15, OSGIN2, OTOF, PAG1, PANK3, PIANP, PKD1L2, PLSCR4, POGLUT3, POLR3E, PPP1R14B, PRR7, PTEN, PTGDR, PXYLP1, RAB15, RAB39B, RBPMS2, REEP2, RNF112, RNF144B, RTN4RL1, SAR1B, SCAMP1, SCN1B, SCUBE3, SEC24B, SEMA3A, SGTA, SH3PXD2A, SHOX2, SLC37A2, SLC40A1, SLC41A1, SMIM10L1, SOCS4, SPOPL, ST6GALNAC5, STEAP3, TACSTD2, TGFBR1, THG1L, TLN1, TMEM184B, TMEM40, TNC, TNFRSF10C, TNFSF13B, TNFSF18, TOP1MT, TPPP3, TRIM54, TRPV4, TTC39A, UNC13D, UPB1, USP15, WNT10B, YWHAH, ZDHHC20, ZMYND12, ZNF385A
